Paper: PMC4977719
Gene lists read by software from the paper's tables and supplementary files (Rummagene). Names were converted to human gene symbols, whatever the organism studied; row order is not kept.

Column: DataSheet4.XLS-Phospho_STY_Sites-ENSEMBL
Caption: of GlnR were identified by LC-MS/MS using Strep-GlnR overexpressed and isolated from S. coelicolor M1**4**  Click here for additional data file
Genes (7): KRT77, KRT8, KRT2, KRT28, KRT79, KRT75, KRT71
